Paper: PMC6855087
Gene lists read by software from the paper's tables and supplementary files (Rummagene). Names were converted to human gene symbols, whatever the organism studied; row order is not kept.

Column: OMCL2019-4568964.nxml--Unnamed_1
Caption: cycle progression, apoptosis, tumor angiogenesis, invasion, metastasis, chemoresistance, immunosuppression, and cancer stem cell renewal (**Table 1**)  STAT3-regulated genesGenesBcl-2↑↓c-MycVEGFIL-10MMP-1CPT1BALDH1A1SOX2
Genes (7): SOX2, ALDH1A1, BCL2, CPT1B, MYC, IL10, VEGFA
